Gene lists read by software from the paper's tables and supplementary files (Rummagene). Names were converted to human gene symbols, whatever the organism studied; row order is not kept.

Genes (45): ADRA1A, AMTN, ASCL3, ATP13A5, ATP6V0D2, BHLHA15, BHLHE40, BPIFA2, C6orf58, CA6, CCDC160, CFTR, CHST9, CST4, EAF2, EGF, EHF, ELF5, ELL2, ESRRG, FOXI2, FYB2, GDF5, HDLBP, ITPRID1, LMAN1L, LRATD2, NUCB2, PAIP2B, PIP, PLCB4, PON3, PYCR1, RASEF, RASSF10, SIX1, SIX4, SRPRA, STAP1, STXBP5L, SULT1C3, SYTL5, TENT5A, TFCP2L1, TPD52
Column: 12864_2016_3228_MOESM7_ESM.xlsx-Table_5-HPA_Data

Genes (82): ADRA1A, ARCN1, ASCL3, ATP13A5, BET1, BHLHA15, BPIFA2, C1GALT1, C1GALT1C1, C6orf58, CA6, CCDC12, CCDC160, CCPG1, CD164, CFTR, CHST9, CPD, CST4, DNAJC3, EAF2, EBAG9, EDEM3, EGF, EHF, ELF5, ELL2, ESRRG, FRMD4B, FYB2, GALNT7, GDF5, GPR155, HDLBP, HSPA5, IQGAP2, ITPRID1, KLK3, LMAN1L, LRATD2, MAGT1, MANF, MCTP2, MGAT2, MGAT4A, NARS1, NIPAL2, NUCB2, OARD1, PADI2, PAIP2B, PAPSS1, PHKB, PIP, PLCB4, PYCR1, RASEF, RASSF10, RPS27L, SEC23B, SELENOK, SERP1, SIX1, SIX4, SLC35A3, SMIM14, SPTY2D1, SYTL5, TBC1D8B, TC2N, TENT5A, TFCP2L1, TGFB2, TMED9, TMEM167B, TPD52, TRAM1, UAP1, UFC1, UNC13B, USO1, YIPF6
Column: 12864_2016_3228_MOESM7_ESM.xlsx-Table_6-Human_CAGE_Data

Paper: PMC5112738
